Gene lists read by software from the paper's tables and supplementary files (Rummagene). Names were converted to human gene symbols, whatever the organism studied; row order is not kept.

Genes (6): COL10A1, COL11A1, COL1A1, COL3A1, COL5A1, COL6A3
Column: CAI2-3-e125-s004.pdf-0-Unnamed_0

Genes (38): COL11A1, COL11A2, COL12A1, COL13A1, COL14A1, COL16A1, COL17A1, COL18A1, COL19A1, COL1A2, COL20A1, COL21A1, COL22A1, COL23A1, COL24A1, COL25A1, COL26A1, COL27A1, COL28A1, COL2A1, COL3A1, COL4A1, COL4A3, COL4A5, COL4A6, COL5A1, COL5A2, COL6A1, COL6A2, COL6A3, COL6A5, COL6A6, COL7A1, COL8A1, COL8A2, COL9A1, COL9A2, COL9A3
Column: CAI2-3-e125-s006.pdf-0-Subgroup

Genes (42): COL11A1, COL11A2, COL13A1, COL14A1, COL15A1, COL16A1, COL17A1, COL18A1, COL19A1, COL1A1, COL1A2, COL20A1, COL21A1, COL22A1, COL23A1, COL24A1, COL25A1, COL26A1, COL27A1, COL28A1, COL2A1, COL3A1, COL4A1, COL4A2, COL4A3, COL4A4, COL4A5, COL4A6, COL5A1, COL5A2, COL5A3, COL6A1, COL6A2, COL6A3, COL6A5, COL6A6, COL7A1, COL8A1, COL8A2, COL9A1, COL9A2, COL9A3
Column: CAI2-3-e125-s006.pdf-0-Subgroup_1

Genes (42): COL10A1, COL11A1, COL11A2, COL13A1, COL14A1, COL15A1, COL16A1, COL17A1, COL18A1, COL19A1, COL1A1, COL1A2, COL20A1, COL21A1, COL22A1, COL23A1, COL24A1, COL25A1, COL26A1, COL27A1, COL28A1, COL2A1, COL3A1, COL4A1, COL4A3, COL4A4, COL4A5, COL4A6, COL5A1, COL5A2, COL5A3, COL6A1, COL6A2, COL6A3, COL6A5, COL6A6, COL7A1, COL8A1, COL8A2, COL9A1, COL9A2, COL9A3
Column: CAI2-3-e125-s006.pdf-0-Subgroup_2

Genes (29): COL10A1, COL11A2, COL13A1, COL16A1, COL17A1, COL18A1, COL19A1, COL1A2, COL20A1, COL23A1, COL24A1, COL25A1, COL26A1, COL27A1, COL28A1, COL2A1, COL4A1, COL4A2, COL4A3, COL4A4, COL4A5, COL4A6, COL6A2, COL6A5, COL6A6, COL8A1, COL9A1, COL9A2, COL9A3
Column: CAI2-3-e125-s006.pdf-2-COL14A1

Genes (33): COL10A1, COL11A1, COL11A2, COL13A1, COL14A1, COL15A1, COL16A1, COL17A1, COL19A1, COL20A1, COL22A1, COL23A1, COL24A1, COL25A1, COL26A1, COL27A1, COL28A1, COL2A1, COL4A3, COL4A4, COL4A5, COL4A6, COL5A2, COL5A3, COL6A1, COL6A3, COL6A5, COL6A6, COL7A1, COL8A1, COL8A2, COL9A2, COL9A3
Column: CAI2-3-e125-s006.pdf-2-COL4A1

Genes (33): COL10A1, COL11A2, COL13A1, COL14A1, COL15A1, COL16A1, COL17A1, COL18A1, COL19A1, COL20A1, COL21A1, COL22A1, COL24A1, COL25A1, COL26A1, COL27A1, COL28A1, COL2A1, COL4A1, COL4A2, COL4A3, COL4A4, COL4A5, COL4A6, COL5A3, COL6A2, COL6A3, COL6A5, COL6A6, COL8A1, COL9A1, COL9A2, COL9A3
Column: CAI2-3-e125-s006.pdf-2-COL11A1

Genes (44): COL10A1, COL11A1, COL11A2, COL12A1, COL13A1, COL14A1, COL15A1, COL16A1, COL17A1, COL18A1, COL19A1, COL1A1, COL1A2, COL20A1, COL21A1, COL22A1, COL23A1, COL24A1, COL25A1, COL26A1, COL27A1, COL28A1, COL2A1, COL3A1, COL4A1, COL4A2, COL4A3, COL4A4, COL4A5, COL4A6, COL5A1, COL5A2, COL5A3, COL6A1, COL6A2, COL6A3, COL6A5, COL6A6, COL7A1, COL8A1, COL8A2, COL9A1, COL9A2, COL9A3
Column: CAI2-3-e125-s009.xlsx-Table_S2-Unnamed_1

Paper: PMC11212290
